Paper: PMC3756457
Gene lists read by software from the paper's tables and supplementary files (Rummagene). Names were converted to human gene symbols, whatever the organism studied; row order is not kept.

Column: jmedgenet-2012-101231.nxml--Genes_on_V1_V2
Caption: NM_003673.2: c.37_39del,40 41 CSRP3: NM_003476.3: c.10T>C42 43, LMNA: NM_170707.2: c.1804G>A,44 45 DES: NM_001927.3: c.935A>C (**table 4**)  Clinical parameters and variants found in index patientsSCN5AMYH7–MYL2PRKAG2MYBPC3TCAPCSRP3LMNADES
Genes (17): CSRP3 DES EMD GLA LAMP2 LMNA MYBPC3 MYH7 MYL2 MYL3 PRKAG2 SCN5A TCAP TNNC1 TNNI3 TNNT2 TPM1

Column: jmedgenet-2012-101231.nxml--Genes_on_V3
Genes (22): ACTC1 CSRP3 DES EMD GLA LAMP2 LDB3 LMNA MYBPC3 MYH7 MYL2 MYL3 PLN PRKAG2 SCN5A SGCD TCAP TNNC1 TNNI3 TNNT2 TPM1 VCL

Column: jmedgenet-2012-101231.nxml--Gene
Genes (9): CSRP3 DES LMNA MYBPC3 MYH7 MYL2 PRKAG2 SCN5A TCAP
